Source: Rummagene, which extracts columns of genes from supplementary tables. Genes are given as human symbols even where the study used another organism, and not in the table's order.

Genes (17): BST1 CCDC62 DDRGK1 FGF20 GBA1 GCH1 GPNMB HLA-DQB1 INPP5F LRRK2 MAPT MCCC1 RIT2 SIPA1L2 SNCA STK39 VPS13C
Column: 41598_2019_Article_54029.nxml--Nearest_gene_s
Caption: for the 30 variants associated with risk of PD, which are shown in Table **5**  The 30 variants (single nucleotide polymorphisms) associated with risk of PD, including the respective nearest genes27,38GBA/SYT11GBARAB7L1/NUCKS1SIPA1L2ACMSD/TMEM163STK39MCCC1TMEM175/GAK/DGKQBST1FAM47E/SCARB2SNCAHLA-DQB1GPNMBFGF20INPP5FMIR4697LRRK2CCDC62GCH1VPS13CBCKDK/STX1BSREBF/RAI1MAPTRIT2DDRGK1

Paper: PMC6877592
